Paper: PMC8630776
Gene lists read by software from the paper's tables and supplementary files (Rummagene). Names were converted to human gene symbols, whatever the organism studied; row order is not kept.

Column: supplementary_table_1.xlsx-Sheet1-Sample
Caption: Supplementary Table S1
Genes (300): ABL1, ABL2, ACVR2A, ADGRA2, AKT1, AKT2, AKT3, ALK, AMER1, APC, AR, ARAF, ARFRP1, ARID1A, ARID1B, ARID2, ASXL1, ATM, ATR, ATRX, AURKB, AXIN1, BAP1, BCL11A, BCL2, BCL2L2, BCL6, BCOR, BIRC2, BLM, BPTF, BRAF, BRCA1, BRCA2, BRIP1, BUB1B, CARD11, CASP8, CBL, CCND1, CCND3, CCNE1, CD79A, CDC6, CDC73, CDH1, CDH2, CDH20, CDH5, CDK12, CDK4, CDK6, CDK8, CDKN1B, CDKN2A, CDKN2B, CDKN2C, CHD1, CHD1L, CHEK1, CHEK2, CIC, COL22A1, CREBBP, CRKL, CTCF, CTNNB1, DAXX, DDR2, DDX3X, DICER1, DNMT3A, EEF1A2, EGFR, ELK3, EMSY, EP300, EP400, EPHA3, EPHA5, EPHA6, EPHA7, EPHB1, EPHB4, EPHB6, ERBB2, ERBB3, ERBB4, ERCC2, ERCC3, ERCC4, ERCC5, ESR1, ETV1, EZH2, FADD, FANCA, FANCD2, FANCE, FBXO11, FBXW7, FGFR1, FGFR2, FGFR3, FGFR4, FH, FLT1, FLT3, FLT4, FOXA1, FOXL2, FOXO1, FOXP4, GAB2, GABRG1, GATA1, GATA2, GATA3, GNA11, GNAQ, GNAS, GPC5, GRB2, GRB7, GRID1, GUCY1A2, H3C2, HNF1A, HOXA3, HRAS, HSP90AA1, HSP90AB1, ID1, IDH1, IDH2, IGF1R, IGF2R, IKBKE, IL7R, INHBA, INSR, IRS2, JAK1, JAK2, JAK3, JUN, KAT6B, KDM5A, KDM5C, KDM6A, KDR, KEAP1, KIT, KMT2A, KMT2C, KMT2D, KRAS, LTK, MAP2K2, MAP2K4, MAP2K5, MAP2K7, MAP3K1, MAP3K11, MAP3K12, MAP3K13, MAP3K14, MAP3K2, MAP3K3, MAP3K4, MAP3K5, MAP3K6, MAP3K7, MAP3K8, MAP3K9, MAP4K3, MAP4K4, MAPK1, MAPK7, MAPK8, MDM2, MED12, MED12L, MED13, MEN1, MET, MITF, MLH1, MRAS, MRE11, MSH2, MSH6, MST1, MTDH, MTOR, MUTYH, MYB, MYC, MYCN, MYO3A, MYO5B, MYOC, NCOA2, NCOA3, NF1, NF2, NFE2L2, NGFR, NKX2-1, NOTCH1, NOTCH2, NOTCH3, NOTCH4, NRAS, NSD3, NTRK2, NTRK3, PAK3, PALB2, PARP10, PAX5, PAX9, PBRM1, PDGFRA, PDGFRB, PHF6, PHGDH, PHLPP2, PIK3C3, PIK3CA, PIK3CG, PIK3R1, PIK3R2, PLCG1, PPP2R1A, PRDM1, PRDM9, PREX2, PRG4, PRKCG, PRKCI, PTCH1, PTCH2, PTEN, PTK6, PTPN11, RAB23, RAB25, RAF1, RB1, RET, RICTOR, RNF43, ROBO1, ROBO2, ROS1, RPS6KB1, RPTOR, RUNX1, SETD2, SF3B1, SHC1, SKP2, SLIT2, SMAD2, SMAD4, SMARCA4, SMARCB1, SMO, SMURF1, SOX10, SOX9, SPOP, SRC, STK11, SUFU, TBX22, TBX3, TERT, TET2, TGFBR2, TNFAIP3, TOP1, TP53, TP63, TP73, TRAF2, TSC1, TSC2, TSHR, USP9X, VEGFA, WT1, XPC, XPO1, YAP1, YWHAB, YWHAZ, ZNF217, ZRSR2

Column: supplementary_table_2.xlsx-Sheet1-Sample
Caption: Supplementary Table S2
Genes (278): ABL1, ABL2, ACVR2A, ADGRA2, AKT1, AKT2, AKT3, ALK, AMER1, APC, AR, ARAF, ARFRP1, ARID1A, ARID1B, ARID2, ASXL1, ATM, ATR, ATRX, AURKB, AXIN1, BAP1, BCL11A, BCL2, BCL2L2, BCL6, BCOR, BIRC2, BLM, BPTF, BRAF, BRCA1, BRCA2, BRIP1, BUB1B, CARD11, CBL, CCND1, CCNE1, CD79A, CDC6, CDC73, CDH1, CDH2, CDH5, CDK12, CDK4, CDK6, CDK8, CDKN1B, CDKN2A, CDKN2B, CDKN2C, CHD1, CHD1L, CHEK1, CHEK2, CIC, COL22A1, CREBBP, CRKL, CTCF, CTNNB1, DAXX, DDX3X, DICER1, DNMT3A, EEF1A2, EGFR, ELK3, EMSY, EP300, EP400, EPHA3, EPHA5, EPHA6, EPHA7, EPHB1, EPHB4, EPHB6, ERBB2, ERBB3, ERBB4, ERCC2, ERCC3, ERCC4, ERCC5, ESR1, ETV1, EZH2, FADD, FANCA, FANCD2, FANCE, FBXW7, FGFR1, FGFR2, FGFR3, FGFR4, FLT1, FLT3, FLT4, FOXA1, FOXL2, FOXO1, FOXP4, GAB2, GABRG1, GATA3, GNA11, GNAQ, GNAS, GPC5, GRB2, GRB7, GRID1, GUCY1A2, H3C2, HNF1A, HOXA3, HRAS, HSP90AA1, ID1, IDH1, IDH2, IGF1R, IGF2R, IKBKE, IL7R, INHBA, INSR, IRS2, JAK1, JAK2, JAK3, JUN, KAT6B, KDM5A, KDM5C, KDM6A, KDR, KEAP1, KIT, KMT2A, KMT2C, KMT2D, KRAS, LTK, MAP2K2, MAP2K4, MAP2K7, MAP3K11, MAP3K13, MAP3K14, MAP3K2, MAP3K3, MAP3K4, MAP3K5, MAP3K6, MAP3K7, MAP3K8, MAP3K9, MAP4K3, MAP4K4, MAPK1, MAPK7, MAPK8, MDM2, MED12, MED12L, MED13, MEN1, MET, MITF, MLH1, MRAS, MRE11, MSH2, MSH6, MST1, MTDH, MTOR, MUTYH, MYB, MYC, MYCN, MYO3A, MYO5B, MYOC, NCOA2, NCOA3, NF1, NF2, NFE2L2, NGFR, NKX2-1, NOTCH1, NOTCH2, NOTCH3, NOTCH4, NRAS, NSD3, NTRK2, NTRK3, PAK3, PALB2, PARP10, PAX5, PAX9, PBRM1, PDGFRA, PDGFRB, PHF6, PHGDH, PHLPP2, PIK3CA, PIK3CG, PIK3R1, PIK3R2, PLCG1, PPP2R1A, PRDM1, PRDM9, PREX2, PRG4, PRKCI, PTCH1, PTCH2, PTEN, PTK6, PTPN11, RAB23, RAB25, RAF1, RB1, RET, RICTOR, RNF43, ROBO1, ROBO2, ROS1, RPTOR, RUNX1, SETD2, SF3B1, SHC1, SKP2, SLIT2, SMAD2, SMAD4, SMARCA4, SMARCB1, SMO, SMURF1, SOX10, SOX9, SPOP, SRC, STK11, TBX22, TBX3, TERT, TET2, TGFBR2, TNFAIP3, TP53, TP63, TP73, TSC1, TSC2, TSHR, USP9X, WT1, YAP1, YWHAZ, ZNF217, ZRSR2

Column: supplementary_table_4.xlsx-Targetable_lists_categories-MTOR
Caption: Supplementary Table S4
Genes (8): MTOR, NF1, PIK3CA, PIK3CG, PTEN, RICTOR, TSC1, TSC2

Column: supplementary_table_4.xlsx-Targetable_lists_categories-HRD
Caption: Supplementary Table S4
Genes (22): ATM, ATR, ATRX, BLM, BRCA1, BRCA2, BRIP1, CDK12, CHEK1, ERCC4, FANCA, FANCC, FANCD2, FANCE, FANCF, FANCG, MEN1, MRE11, NBN, PALB2, PTEN, SETD2

Column: supplementary_table_4.xlsx-Targetable_lists_categories-DNA_repair_nonHRD
Caption: Supplementary Table S4
Genes (14): BAP1, CHEK1, CHEK2, ERCC2, ERCC3, ERCC5, MLH1, MSH2, MSH6, MUTYH, PARP10, SMARCB1, XPA, XPC

Column: supplementary_table_4.xlsx-Targetable_in_NEC-Genes
Caption: Supplementary Table S4
Genes (43): AR, ATM, ATR, ATRX, BAP1, BLM, BRAF, BRCA1, BRCA2, CDK12, CHEK1, EGFR, EMSY, ERBB2, ERCC2, ERCC3, ERCC4, ESR1, FANCA, FANCD2, FANCE, FGFR2, FGFR3, FGFR4, KRAS, MEN1, MLH1, MSH2, MSH6, MTOR, MUTYH, NF1, PALB2, PARP10, PIK3CA, PIK3CG, PTEN, RICTOR, SETD2, SMARCB1, TSC1, TSC2, XPC

Column: supplementary_table_4.xlsx-Targetable_in_NETG3-Genes
Caption: Supplementary Table S4
Genes (22): ATM, ATR, ATRX, BAP1, BRCA1, BRIP1, CHEK2, ERCC5, ESR1, FANCA, FANCD2, FGFR1, MEN1, MLH1, MSH2, MSH6, MTOR, NF1, PIK3CA, PTEN, SETD2, TSC2
